Paper: PMC12513421
Gene lists read by software from the paper's tables and supplementary files (Rummagene). Names were converted to human gene symbols, whatever the organism studied; row order is not kept.

Column: sciadv.ady6410_sm.pdf-2-PDGFβ
Genes (18): HSD17B2 ANGPT2 PPARG CYP1B1 TLR2 IRF8 IL10 IL13 TLR4 TIE1 C1QC AIF1 ECSCR ANGPT1 CD22 CDH5 DCN TMEM119

Column: sciadv.ady6410_sm.pdf-3-ALDH1A3
Genes (7): LRAT GATA6 CSF1R ALDH1A2 ADH1B SPI1 GJA1
